Paper: PMC9541696
Gene lists read by software from the paper's tables and supplementary files (Rummagene). Names were converted to human gene symbols, whatever the organism studied; row order is not kept.

Column: ALL-77-1204-s003.docx-1-gene_name
Caption: with known macrophage roles in maintaining airway homeostasis and orchestration of immune responses (Table **S1**)  Supplementary Material  Click here for additional data file
Genes (162): CYBRD1, SGPP2, PLA2G7, G0S2, MCOLN3, HS3ST1, FAM20A, NKG7, FCMR, H2AC18, WDR64, KANK1, ANK3, RHBDF1, TFF3, SCN1B, TCF4, BASP1, TNNT3, NEURL3, ANK1, ALOX15B, RARRES1, CCL5, CDCA4, CD48, SPTBN2, ITGA7, HS3ST2, CERS4, TDRD6, IL2RA, KALRN, OLFML2B, ST18, PFKFB3, SH3RF1, VWCE, FFAR2, SRGAP1, NWD1, RYR3, EFCAB6, RASSF2, ADORA2A, ASIC4, SH3RF3, TRAF1, PSAT1, ZC3H12D, SERPINB9, CHST10, MCTP2, CUBN, EBI3, SRGAP3, LAMA3, SLAMF1, CCR7, CLEC10A, SCIN, PARD3, SGTB, FLT3, PRG4, SLAMF7, KSR1, ADAM28, MYO1D, DYSF, MARCKS, CACNG8, CSF3, LAMC2, CHST2, DPP4, GJB2, MEIS2, SETBP1, MERTK, AMPH, PLXNC1, KCNN1, OBSL1, CYB5R5, MTCL1, SELL, IL1R1, TMIGD3, ADA, FNIP2, SNCA, GPR183, SLC25A37, HRH2, GAREM1, FBLIM1, SYNE2, SCUBE1, TRPV6, STAB2, ST8SIA4, MYLK, MPO, IL6R, TCN2, KIAA0319, SEMA5B, WTIP, LRRC49, SLC38A1, NT5DC2, EDNRB, LRP4, GSG1L, NIPAL4, TMEM154, S100A14, POU2F2, RGL1, SAA1, RELN, CHRNA1, PHYHD1, IL23A, ATP8A1, SIGLEC10, CAPN8, CRISPLD2, NEB, OAF, SLC18B1, TRIM67, ADGRG6, FCGR3B, PRLR, TMC2, RGS1, PI3, AKR1C1, TESPA1, GNG2, GPR153, KCNJ2, ERICH6B, GGT5, DSEL, LY9, ZC3H12C, GNG7, AKAP6, CSF3R, LAMB3, NCR3LG1, ARNT2, EFR3B, ALS2CL, SDS, BACH2, BCL2L15, BAALC, IL10

Column: ALL-77-1204-s003.docx-3-Gene_symbol
Caption: with known macrophage roles in maintaining airway homeostasis and orchestration of immune responses (Table **S1**)  Supplementary Material  Click here for additional data file
Genes (7): CCR7, PI3, MERTK, GPR183, DYSF, SLAMF7, CSF3
